Source: Rummagene, which extracts columns of genes from supplementary tables. Genes are given as human symbols even where the study used another organism, and not in the table's order.

Genes (999): CD101, PSMA8, LTB, SAMD3, NEK10, TNFSF9, AGAP2, KIAA0825, STIM1, LAX1, ACSL5, CLEC2B, DDX6, NPHP4, OGT, RBL2, CCR1, RHOH, RINT1, PDE6G, ELOVL5, PIGV, TRPV2, PTPRC, MEAK7, PKM, IRF2BP2, CD37, PIK3R5, APOBR, ZNF394, GBP1, ITGB7, CCL4L1, LSP1, SLC7A5, CCDC30, GABPB1, PBX4, AP3M2, SPP2, BCL11B, PARP11, KRI1, CD2, GCHFR, ERCC6L2, DOK2, TGIF2, TBC1D3B, MAML2, SIK3, HEG1, CHST7, CSK, TNFRSF1B, PRDM11, SUCLG2, PER1, ZBTB25, TSPAN5, PPIAL4C, SMCHD1, FXYD5, RNF213, CRTAM, ZNF701, ARAP2, TTC39C, CCR5, HNRNPUL1, GBP5, INPP4A, HHAT, PLCG1, ITPRIP, ARRB2, FCGR3A, CD248, OAS2, JAK3, CDC42SE2, NEIL3, CCDC78, KCNA6, RFTN1, SLAMF7, AKNA, CST7, TNFRSF9, CTSW, ANXA2R, NME7, TANK, ARHGAP9, HECTD1, GABARAPL1, GFI1, SELPLG, NKG7, ST7L, GZMA, SAR1A, CDKN2D, KLRC3, BTBD19, SEMA4D, TAS2R20, PPIAL4A, KMT2A, KCNAB2, TESPA1, TBX21, CDIP1, CCL18, ZPBP2, CKLF-CMTM1, CCND2, BRD1, ARHGDIB, TMEM131L, OSM, ALPK1, AHNAK, UPP1, STX16, NT5E, UBASH3A, BOLA2, NCAPH, TAGAP, ZIK1, APOLD1, ADAM22, PRKX, PRR5, KCNA2, KRTAP12-3, NTNG2, KNCN, C16orf54, SLC2A1, EMB, POLR2K, GPRIN3, ANGPTL6, BACH2, SLC12A6, CD47, PTGER2, PIK3CD, LINS1, SAMSN1, CCL4L2, NCOA7, ZEB2, TMF1, TSPOAP1, PLEKHA2, TNFAIP3, TMEM231, DDX47, ARL4C, SURF4, REEP5, ATF7IP, PHF11, HIPK1, CORO1B, GFPT2, EVI2B, CD48, FLT3LG, CREM, RMI2, DDX60L, NT5M, TIFA, IFITM3, PLEKHF1, TBC1D10C, GTF2F2, CTU2, CLP1, PTP4A2, IL12RB2, CFAP54, KLHL6, ZBTB1, SLAMF6, DMGDH, RASSF1, CD300A, DDIAS, ICAM2, INSIG1, LRRN3, ICOS, PARD6G, PCED1B, ANXA1, IL19, CHD1, MPZL3, ATP2B4, MAP3K5, CEACAM21, NFATC3, IL18RAP, NCR2, HAGHL, ZNF829, KLRG1, AIP, NIN, PAGE2B, RAB39B, LSM5, CDK17, SYNRG, ADAM8, KLF6, NAA50, CXCR3, REDIC1, TMSB4X, TMEM91, GRAMD1B, PDCD1, MAP9, PHOSPHO2-KLHL23, UST, DDX39A, ST6GALNAC6, SH3BP1, C9orf78, COMMD7, KLRC1, HGSNAT, ATXN1, RGS1, CCDC69, ASTL, CCDC152, VAV1, MMP23B, CYTH4, NR4A2, EGR4, YPEL4, NKD1, THBS4, PPP1CB, PTTG1, RASGRP2, ZC3HAV1, NCALD, SPON2, CD84, ABI3, SH2D2A, GPR15, CCDC97, NME9, PDCL3, NECTIN3, CD8A, DBN1, C10orf105, BRDT, SNTB1, SNX10, CIITA, ZNF784, IQGAP2, ZCCHC18, NLRC3, NSD3, NUP210, RGS10, PTPN2, GPR155, MBOAT4, SH2D3C, GIMAP6, SPAG8, TSHZ3, APBA2, LAIR1, TNFSF8, IFNA21, SLC75A1, FGF9, SLFN5, IKZF3, CORO7, PSTPIP1, ZFP36L2, ABCC1, CCDC42, TCF7, ANKRD7, SKAP1, SYTL3, TMPRSS11E, EFHC2, LBH, CCDC15, AMZ2, RHOG, SIDT1, DNAH8, CARD11, ORM2, GIMAP5, CDC37, SCML4, POMT1, HS3ST3B1, PRR7, CHST11, PLCB2, SPTBN5, CMTM1, TATDN2, ASB2, LAPTM5, MDFIC, RFX3, ITM2A, MVB12B, CCR9, APOH, SPDYA, STK4, GPR65, IFITM2, ANXA6, NLRP3, DCTD, RAC2, ZNF652, CPD, LAG3, ZNF671, XCL1, PBXIP1, ARSG, IFITM5, CD70, ITGAL, COLGALT2, ZFP69B, IL31, PHYH, IL10, DHX36, FYCO1, MYBL1, SFMBT2, HMOX2, IQSEC1, C20orf204, TSEN15, GIMAP4, MTG1, GNPDA1, RANBP2, BCL2A1, STYK1, JAKMIP1, VIM, PRF1, ZAP70, NMUR1, BLZF1, MCUB, SHISAL2A, ANKRD44, IGFBP3, GPR132, KLRC2, CD160, DOCK11, THEMIS, STK10, CEP112, TNFRSF10A, NTRK1, MECP2, PRDM8, ADAMTS17, YES1, ZNF626, IFNL1, ZNF319, NSG1, HCST, XCL2, HEATR9, TK2, IKZF1, S1PR4, MFSD6, OPN1LW, UBA3, IPO11, RAB8B, TGFB1, OSBPL7, JAML, LIMD2, ATP1B3, COTL1, KRTAP10-11, ABCD2, FXYD2, PTPN22, ATP5PO, PPP3CC, EVI2A, FYB1, PREX1, CYTH1, CARD8, MYC, CKLF, TXK, TBC1D5, GPR171, JARID2, PHF19, SPNS3, HNRNPLL, CCL3L3, ZBP1, PDE4A, GTF3A, CAMK4, ITGAE, PLEC, FOXP3, AVL9, ITGB2, RNPEPL1, CD69, KRTAP10-9, ITPKB, RASAL3, ENTHD1, LRRC46, PRR4, METRNL, GRAP2, KLF12, RDM1, FAM167B, CCL3, GARIN3, ACTR6, GZMH, ZHX2, GNGT2, CCSER2, SASH3, GNAO1, SLAIN1, STAT1, KLRK1, RBM38, ZNF276, SLC38A1, KRTAP19-8, MSL2, TIPARP, PPP6R1, LCP1, ATP6V0E2, USP25, TXLNB, PTGDR, SLC16A7, MAP3K8, SETD1B, IFITM1, GALM, RHBDF2, CRIP1, SIRPG, RTL3, CD3E, ISYNA1, CD44, PYHIN1, TMC8, NABP1, ZEB1, PCNX2, LCP2, SRM, QPRT, SNRNP200, RIN3, SIGIRR, ZNF157, MKLN1, XPO7, CLEC2D, HIC1, PITPNC1, DRC11L, RPS6KA5, SCUBE1, SRGN, PARVB, ID2, ADRB1, RUNX1, CMTM3, TRIM39-RPP21, FYN, ELMO1, CALY, RASGRF2, SLCO3A1, KCNK5, LRRC43, MAN1C1, GALC, GLIPR1, FAS, B3GALT2, CD7, ZFP36L1, SLC9B2, MRPL10, DYNLT1, ZNF529, TNF, MCOLN2, KIF2A, F12, KRTAP10-8, HENMT1, STAT4, PGK1, TTC13, CALCB, SLC7A4, SH2D3A, JMY, KLC2, C1orf162, CYFIP2, BICDL1, AKT3, ZSCAN25, PHOSPHO2, ARHGAP31, CARMIL2, ZC3H12D, CORO1A, VXN, MYO1F, SACM1L, GM2A, RCAN3, SARAF, ZNF827, SRSF7, CCL5, STKLD1, CCDC88C, IL27RA, RPS6KB2, TRIM69, CBLB, MAGEE1, GIMAP8, DRD3, CLDND2, MLLT11, ST8SIA4, FOSL2, ODAPH, AMDHD1, CSNK1G3, ZNF257, TPGS1, ECSCR, NAP1L5, TNIP3, RRP1B, JADE1, VCAM1, RTL6, EOMES, EIF5A2, ITGA5, GPR55, RNF125, ORAI2, MYL4, RCSD1, MGAT4A, CDK9, ELP3, GPR68, SLFN11, KRTAP12-2, MRPL1, CLEC12A, IL2RG, BANK1, FAM217B, DOCK2, CD28, CD8B, ASIC1, DUSP2, GYG1, RNF168, COG4, ZNF569, DHRS3, PTPRA, ATP10A, PTPN7, UBXN11, SPN, JAKMIP2, HERPUD2, STAT5B, TRAF1, TNFSF4, KLRD1, SYNE2, PPAN-P2RY11, ST3GAL1, TNIK, MZB1, TMIGD2, ZNF382, IFT56, TMEM156, KLRC4, LZTFL1, ZNF568, GPR34, PRKCB, PRKCQ, GZMK, CNIH3, SMARCA2, TMC6, ADGRG1, TIGIT, C3AR1, ATP6V1A, SLC43A3, APOBEC3H, APOL3, IL2RA, KCNA3, IL7R, PHLDA1, ZNF239, QTMAN, TRAT1, SPRY1, DPY19L2, LTA, TAS2R50, RLN1, IRGM, SLC26A11, SIRT3, CLIC3, GIMAP7, IL17C, GATA3, CD79A, PRCP, GLB1L3, SMIM3, TMPRSS3, MAPK9, SLC16A6, SLAMF1, USB1, SLC23A1, NMRAL1, SERPINB9, MYO1G, SOCS1, ZNF582, ACAP1, ANXA4, OXCT1, SHC4, NR3C1, ARHGEF1, TMEM204, PRRC2B, PSMA1, FCGRT, FNBP1, SNTG2, ZNF80, ARID5A, TARP, CD6, TNNT3, TBL1X, LEPROTL1, UCP3, BIRC3, HCLS1, TENT4B, TBL1XR1, SATB1, ETFB, FMNL1, CYP2F1, ATP5MG, CD53, PLCXD2, COX6A2, TACO1, P2RY10, CDKL2, ITPRIPL1, ASB7, VMA21, C19orf84, RNF166, CD226, MBNL1, CXorf65, SLC44A2, ERP27, DHRS7, SPG11, GAPDH, GYPC, LMTK3, GCSAM, GPR82, RTP5, HACD4, M6PR, ADGRE5, B4GALT1, SMURF2, PPIAL4G, NUGGC, GIMAP1, FAM78A, LY9, BEND4, SPEF2, JAM3, RGS14, SLC2A3, P2RY11, ODF2L, VPS9D1, CD52, TEDC1, FBXO41, TMEM71, AMIGO2, RETREG1, VPS37B, TNFSF14, MTX3, CCL3L1, FCMR, GZMM, CEP85L, GIMAP2, GNG2, PPAN, FSD1, DTX1, PDCD4, NEDD9, MED12, TRIB2, NEMP1, IL3, MX2, DTHD1, ITGA4, TAS2R10, S100P, CD3D, NDUFS5, OTULIN, BCLAF1, KIF5C, AP4E1, CHST12, FCRL6, ALDH4A1, F2R, NAPB, WDR86, RUNX3, PHOSPHO1, CD72, PAG1, PTPRCAP, SLFN12L, HERC6, WNT1, FAM9B, HDC, GPR174, TCERG1L, TC2N, CDKN1B, ADAT1, TSPYL2, CSNK1G2, LCK, SPATA13, SLC4A8, CLN3, TRIM22, RNF44, ST8SIA1, PRSS3, IDH2, ABTB3, PSMD13, IRF4, ARL14EPL, GALNT6, CD96, ACTA2, AOAH, NHERF1, DIABLO, IFNG, LRP8, CASS4, CXCR4, NFU1, C3orf18, RBMS1, ADRB2, PPP1R3F, APBB1IP, STOM, GZMB, SLAMF8, GPR183, GIMAP1-GIMAP5, CAPZA1, KRTAP12-4, ASF1A, ANTXR2, TTC14, LETM2, GPR18, ARV1, TEX48, ZNF267, DEK, CCR7, TUBA1A, IL21R, DCTN6, BIN2, ITGA1, DOCK10, FADS1, DNAAF2, ISG20, ATP8B2, MPP7, ABHD17A, HELZ, SYTL2, TRIM39, UCP2, CCDC184, NCKAP1L, STAT5A, TUBB4A, ARHGAP30, CD200R1, SLC52A1, CD5, KLRC4-KLRK1, KRTAP10-10, PRG2, GALNT11, PDE6H, ESM1, PDE7A, SLA2, ARHGAP45, CYP4F22, ZBED2, STK17B, MORN3, KLHDC4, SPINK2, NECAP1, CD244, ERMP1, SNPH, CPVL, NR4A3, CALHM2, PGLYRP2, GLI1, ACSF3, NLRP6, LRRC63, EMD, RGCC, MAMLD1, SYCP2, PPP1R16B, MIA2, CCDC38, RASGRP1, ENPP5, CTSC, MXRA7, OR4D2, NFKBID, PELO, DUSP4, CLN5, FLNA, SIT1, TRAF3IP3, CD200R1L, LIM2, WNK1, OASL, CA10, CD3G, ZNF683, TMEM273, ATP8A1, PRKACB, ZNF570, GML, BCL6, CNOT6L, PELP1, SF3B3, CXCR6, PAXX, PCM1, CDKL4, UBAC2, OPN1MW2, PGGHG, BCKDHA, SSBP4, ASB8, RPS11, RIPOR2, CHI3L2, DLEC1, NR3C2, HELB, SP110, PARP8, LY6E, GEMIN6, PTGER4, FCGR3B, ARL6IP5, MAF, ANKRD13D, PROB1, MYO5A, PDE3B, NSMCE3, TMEM200A, IL2, HEMK1, SLF1, CD247, ZYX, KLRB1, LAT, LRRC34, IGSF9B, MATK, FASLG, SPOCK2
Column: 41588_2026_2755_MOESM6_ESM.xlsx-top1k_proteinCoding_gene-Topic13_Gene

Genes (999): UBE2E2, KRTAP17-1, TMEM130, PLEKHG1, CHST15, LYL1, SP140, CD53, CORO1B, CFAP97, ZNF626, SPATC1, ZNF70, HCK, ATP2A3, SELENOO, HCLS1, SAA4, CD300LD, DUSP2, HLA-DPB1, SPI1, ARHGAP24, SYCP3, RAB39A, P2RX1, ACAP1, DUS2, ARHGAP31, CCDC69, ZNF157, ITGA4, TMEM273, MCUB, NCKAP1L, TFEC, ESPNL, CCDC6, TBC1D1, ILDR1, SLC37A2, PLEKHA2, PLEK, DPEP2, PCBD2, LY86, PACSIN1, CLIC3, CALHM2, BCL11A, TLR1, LILRB2, CD37, SCRN1, PRCD, LRRC39, ARHGAP30, SPOCK2, PPP1R16B, CD24, SELENOT, CABP4, STAMBPL1, EPHB6, TBC1D10C, PEA15, IL12RB1, NLRC3, FNDC11, IL2RA, PTH2R, MKLN1, PLGRKT, SNX10, OR9A2, CEP85L, DNAJC10, RTN4IP1, CIMAP1B, OPRL1, NRM, CNR1, RASA3, CHST11, RICTOR, CD200R1, DIPK1A, SAP30BP, ELK3, OR2AG2, MTMR1, RCN3, CXCR5, LYN, IZUMO4, ARHGAP11A, CHMP7, CXCR4, TNNT3, ODAPH, ABR, CAMP, CCDC13, MAPK8IP3, KCTD19, TMEM129, PARP10, TFEB, SUSD3, TNFRSF13C, TLK2, SNCB, DBNL, A4GALT, HSPBP1, CAPN10, CD1D, NME6, OMG, RWDD3, PLEKHF2, BMF, PADI1, TACC3, GPR135, TMEM243, DIRAS1, KRTAP5-3, HAMP, AKT3, ZHX2, SESN3, ADRB2, SLC17A9, TRPV3, LFNG, SPX, FCRL4, CD79B, GSN, UBXN11, UCP2, CLIC4, PRDM8, SH2B3, CCDC182, OR10T2, ATM, KCNA5, CNR2, PRND, SNX2, ARHGAP20, LRRC37A, LRRK1, IFNA13, C10orf71, IL6, SEL1L3, CNOT6L, MNS1, CD1C, CD22, HLA-DQB1, FCHSD2, CARNS1, MPEG1, KRTAP16-1, PABPN1L, PIK3R5, PPFIBP2, RHBDF2, HLA-DOB, BRI3BP, EFCAB13, RNASET2, SIGLEC5, NAAA, GPR25, EIF4ENIF1, NPAT, CIB1, PIP4K2A, TUBB4A, CYFIP2, SYNGR1, PUS1, ZNF19, NLRP1, MYL2, CALHM3, LTB, ALOX5, ANK3, RIPOR2, CX3CR1, ZC3H12D, TNFRSF8, GNGT2, PRDM2, IQSEC1, GHRL, CD83, SPDYE1, DENND5B, NUDT17, TNFRSF17, TRAF4, OR1A2, CD180, FAM111B, HIGD1A, MFNG, BCKDHA, GNG7, TMC6, PPAN-P2RY11, ARL11, TMA16, ANXA2R, BCL2A1, SELPLG, CYBB, ZNF296, PDE4D, CR2, POU2F2, CD70, OGA, LCN10, GPM6A, TSNAXIP1, SP110, MED6, SMIM20, ARL14EPL, PIGT, SCAMP4, ANKRD11, CCSER1, NEURL1, FAM177B, RASSF2, SERF2, SAMD4A, BLNK, MTG1, C12orf42, KYNU, EHD3, SDK2, DNMT1, BAIAP3, RHEX, CERS4, RGS19, TCEA1, LY6E, RILPL2, MAP9, KLHL5, GPR152, SOWAHD, TSPAN3, ARID5B, SNX20, PRAG1, SPIB, SH2D3C, SLC36A1, IFNA2, PALD1, DDX41, ERICH3, CER1, GCSAM, SIGLEC10, RPAP3, RABGGTA, HRK, IKZF1, NUP210, NADK, C1D, MPP1, NCF2, GDI2, CEACAM21, MS4A1, TEDC1, ABCD2, EDEM1, CYBA, ZBTB17, ITGB7, RNF166, SH3BP1, MS4A7, ZNF101, RANBP10, TBX21, CD19, NUGGC, LYSMD2, C1orf162, TBC1D22A, TSPOAP1, PRDX4, NDUFB7, IST1, AMFR, MS4A14, NTNG1, MOB1A, CBFA2T3, ASCL1, CALCB, XKR6, CR1, AFF3, PARVG, KRTAP9-6, SETBP1, MYLK3, KCNQ5, SLC6A16, EIF4E1B, TSPAN33, AGBL5, GRIK3, SH3BP5, PTPN7, JAM2, PDLIM1, ADGRE5, FLT3LG, ZNF566, MCM5, JAM3, ANKRD33B, PCDHGA12, RGS1, FSD2, CYB561A3, VAV3, FCGRT, SLC22A15, HLA-DRB5, SIPA1L1, SELL, GAPT, FYTTD1, CLPSL2, PRKCB, DOK3, LILRA4, TMEM163, PLD4, PGAM2, PLA2G2D, KRTAP29-1, SASH3, ADAMDEC1, IKBKE, ZNF608, POU2AF1, RASGRP2, IFNLR1, SIRPA, ARHGAP22, TAGAP, INSC, ASCC1, ANKLE1, ANAPC16, CENPM, NRCAM, ADCK2, TLR9, TRAF3IP3, CD40, POMC, ARHGDIB, FMNL1, CRYGS, HTR3A, SIGLEC14, WNT8A, MZB1, ST6GALNAC4, C11orf24, N4BP3, CORO1A, CLNK, MYO1G, RHOQ, KBTBD8, CCDC141, ATOSA, PARP15, GPR132, SLC35F2, RABEP2, APOC4, ZPBP2, ATP6V1E2, SLC44A2, P2RY12, REL, GM2A, NUTM2G, SIGLEC6, MOB3A, USF1, DRD3, BACH2, PAH, ALLC, RNASEH1, TADA3, TESPA1, PILRB, TRAF3, PMPCA, IL12B, PRB2, TOR3A, CCDC102A, SCIMP, PRR16, ARFIP1, LSP1, WDR17, LRRC36, TGFB1, TTC9, MSH6, P2RY10, SKIL, SRMS, HLA-DOA, RFTN1, RIPOR1, SLC43A2, CIMAP3, DEF6, TNNI2, CIITA, PTPN22, RUNX3, ADGRG5, ST8SIA4, CEPT1, CMTM6, DOCK2, PIK3R6, PIK3AP1, FFAR1, SH2B2, HLA-DPA1, MYBPC2, EGR3, DENND3, FCRL1, DTX1, CSGALNACT1, RPS6KA2, SWAP70, CHIT1, CD38, GLRA3, TRIM55, PKIA, CYSLTR1, ACSL1, GGA2, SLC2A3, KLHL29, CDCA7L, STK4, JAK3, ZBTB6, KISS1R, HLA-DMB, CXXC5, FAM43A, KCNA3, CTU2, CD86, ADA2, LCK, PVRIG, MYO5A, ELOF1, STAP1, TNF, SLC26A4, PPEF2, PARM1, IFNA1, SHISAL2A, SEMA7A, ANKRD7, GOLGA8N, PFAS, QSOX2, MTSS1, ARID3A, PDCD1, CCL22, SPG11, ALPL, TARBP1, CATSPER2, RALGPS2, OSBPL9, ABCA7, DRAM2, WNT2B, AIP, AUTS2, GPR183, GPR18, ITGAX, VNN2, GPR65, TMEM132A, FCRLA, TBC1D9, EBF1, CYBC1, SCML4, PIK3CD, ARPC4-TTLL3, HLA-DRA, ALKBH8, ITGAM, NRROS, NOTCH4, QRSL1, SLC9A7, ITPKB, CEP126, TAPBPL, PARVB, MAP3K1, RELT, SNTB1, ENTR1, KCNMB3, SERPINB9, WNT16, TUBA1A, ABHD15, FGD2, P2RY14, MGAT3, CFAP126, SLC16A6, RPS11, PXDC1, CEBPE, PREX1, CLEC17A, GORASP1, NEIL1, AVPR2, LONRF1, ACP5, MRGPRX4, AP1B1, UTS2B, XKRX, APBB1IP, LKAAEAR1, R3HDM4, FA2H, CD209, SLC75A1, DPP7, CCR2, TMEM131, KMO, ATP13A1, CHST2, CTSZ, TRIO, SUSD6, TAL2, CD80, KCNN4, TGFB2, KBTBD7, MARCKS, QKI, NEB, CNKSR2, GSAP, RIC3, TRABD, PAX5, SNN, CIAO3, HDAC7, GTF2I, LRP8, SLFN13, SERP1, EEIG1, HLA-DQA1, SCX, BEND4, MILR1, DYRK4, LRRC8D, NCR3, CLMB, KLHL14, TGM5, FGR, JCHAIN, RAC2, LCN8, IL7, CCDC78, IRF4, GPR82, S1PR4, PYGM, SIDT1, CD79A, LST1, COCH, TSPAN18, DGKG, MCCC1, TP53I13, BTN1A1, KCTD12, ADAM22, TMEM109, IL10, TNFRSF10A, PKD2L1, PTCRA, NWD1, DERL3, MSGN1, LY9, PPP1R17, CEP128, TTC21A, BHLHE41, FBXO41, KLHDC7B, P2RX5, MPP7, SLBP, IL17C, KCNA2, SLC39A10, LARGE2, GDF7, TNFRSF13B, TMEM154, KIF21B, GPX7, STK17B, IKZF3, TMOD2, ADAM29, UCP3, IL19, FCRL2, GAB2, ZBP1, MNDA, TRPV2, TMED8, MYC, CHL1, NFKBID, CCDC88B, OGFRL1, GRK3, C22orf15, HSF5, SNAI3, BIN2, TMEM131L, TMF1, GDPGP1, IRAK2, TMPRSS11E, LPCAT1, SAA1, ZBTB32, VPREB3, ADAM8, TMEM138, MAST3, UGT8, ATXN1L, NASP, ANGPTL5, NAGK, LTA, MANBA, TNRC6B, TLR6, PPAN, THEMIS2, BTLA, SLFN11, NUP160, GRN, ISLR2, DNASE1L3, REEP5, ADORA3, ST6GALNAC6, ALOX12B, CDK5R1, LPAR5, SSTR3, MCOLN2, RHOH, IRF8, ELMO1, ZNF439, TTC14, TENM4, SNX25, GLIPR1, CPLX3, FNBP1, S1PR2, SPG7, FCRL3, HAGHL, TKTL2, OR2T27, RINL, CALHM6, HAAO, ATRNL1, FGL2, WNT10A, CCL17, NDE1, FAM78A, TLR10, LMO2, BAG2, PLEKHO1, NFATC3, TICAM2, SLC2A6, NR3C1, CDKN1B, SARAF, ZBTB18, COL19A1, PTPRC, KCNIP2, GNG2, CCDC50, PPP1R18, ORAI2, HLA-DRB1, AP1S3, DENND2A, COL9A2, TFAM, PLXNC1, CCR7, IL18BP, PILRA, CTSH, VPREB1, ABI3, CCDC106, GH1, CD48, FCRL5, CD27, SET, WSCD2, COL4A4, MDM4, DENND4B, LTA4H, LBH, HSH2D, COMMD10, CCDC88C, RECQL5, IRF5, SAMD15, ADAT3, ITGAE, RCSD1, LIMD2, ADAM28, CSHL1, ZNF382, KLF2, CFAP77, AKR1B1, UST, DAPP1, CD1B, KMT2B, ZNF627, TAGLN2, NUBPL, CCDC154, NNMT, BEND5, CACNA2D4, TREML2, PIK3CG, ANGPTL6, HCST, NEDD9, IPCEF1, RASSF3, IDS, ZNF860, NPBWR2, TYROBP, TMEM156, ARPC4, RHOG, SLC2A1, OXSM, BATF, VWA3B, KRTAP9-7, RNASE6, ZYG11A, RAB31, CATSPER3, ITGB2, SH2D3A, CD44, PARP8, MAST4, TCTN1, BRD4, LRRC8C, SSPN, TGFBR2, EIF3K, CNTRL, FCMR, CD300LB, KHDRBS2, SYK, PLCL2, GNB3, NLRC4, DNAH1, LCN15, PTK2, ZNF791, VASH2, DCK, IFI30, NBEA, DEF8, ENO4, MARF1, CYTH4, YPEL5, RUNX1, SNX22, NEXMIF, KCNC3, ZNF107, PRKD2, UBE2I, ACY3, APOBEC3H, UNC93B1, SLC44A5, INPP5D, HRG, SLC15A4, NCR2, CSK, LSM7, CYP2U1, DPEP3, CEP112, IL22RA2, TFR2, OAS2, HHEX, NFKBIE, LAPTM5, LCN6, ARHGEF1, LRRC34, SLAIN1, CD69, LOXL2, AHSG, RASAL3, SLAMF6, IFNA8, FCRLB, CRIP1, MAP4K1, ALDH3B1, B3GNT7, HMCES, MAP3K2, RHO, AHNAK, SLC15A3, AKAP11, ST6GAL1, CD52, EMB, PTPRCAP, NAPSA, AKAP3, KLF12, RNF135, E2F5, ZEB1, TMC8, TNFSF9, TLR7, MYL4, SHISA8, CALHM1, NIN, BOLA2, EVI2B, INKA1, CD74, SYVN1, SYTL1, PSTPIP1, IL40, GRAMD1C, NEFH, ADD2, UPF2, HLX, FCER2, C16orf54, MDFIC, ZNF529, P2RY11, LYVE1, ITGAL, QTRT2, NR1H2, COMMD8, CNPY3, NCF4, LRRK2, CAPN14, SLC9B2, PXK, ZNF804A, GPR31, EVI2A, MYBL2, UMODL1, ZNF154, PLCG2, GPR35, KLHL6, TMEM91, VAV1, SMKR1, SIRPB1, NFATC1, LILRB1, CARD11, PECAM1, WDFY4, ADAM19, FCHO1, PIGX, DEGS2, NIPSNAP3B, HBG2, ATF7IP2, RBM38, BLK, NIPAL4, CAMK1D, ZNF736, COL4A3
Column: 41588_2026_2755_MOESM6_ESM.xlsx-top1k_proteinCoding_gene-Topic14_Gene

Genes (998): SLC27A6, TVP23A, CLEC1A, CCDC80, SIRPB1, ICAM4, CRHBP, ENOX1, ATP6AP2, CD14, CD300LF, MRC2, TMEM273, AKAP10, GLT1D1, LRRC27, GNA15, TTYH3, PLEKHG2, NCKAP5L, MS4A4A, NLRP3, OR52K2, CNTLN, CIDEA, EPDR1, MERTK, CXCR2, CORO7-PAM16, FOXR1, PPM1M, IL1RN, OR4M1, A4GNT, DPEP2, BACH1, ATP13A3, GPX1, SCAMP4, HCST, CCDC57, PPEF2, RAB31, MBP, MMP14, CD209, C1QC, CEACAM4, CTTNBP2, TUBB6, CLEC4G, CLEC4F, SLC35A4, BEND6, RTN1, CHRM5, RAMP2, GAS2L3, ALOX15, CTSC, TCHHL1, NLRC4, NPLOC4, RDH12, RNF149, APBA1, JAML, FPR1, ACP2, CYSLTR2, RYR1, TNFSF18, CHID1, NR4A3, TMEM163, HS3ST1, ARMCX1, LRG1, RNF212B, KCNK16, IFNGR2, FXYD2, FERMT3, RTP5, PARP10, SSC4D, CD72, F8A2, CD1B, TNFRSF1B, LRRFIP1, ITGAD, ATP6V0A1, OLAH, UBE2D3, SFTPB, OR7G3, SYK, CX3CR1, C1orf162, SAMHD1, IL18BP, NINJ1, CCL3L1, SPDYA, C9orf72, NFATC1, MARCO, SLC37A2, DAB2, TSHZ3, NRROS, RASSF5, MS4A6A, SHE, LST1, TRIM50, NDUFS2, MAF, FYB1, WDR91, DDI2, PDK4, CTSZ, LYZ, DUSP1, LAIR1, ARHGAP20, GIMAP8, SIAH1, MS4A6E, GPR183, SIGLEC11, RAB3IL1, OR7G1, LYVE1, AIF1, KRT35, SMAP2, GARIN4, MB21D2, C1QTNF3, RAB20, OR7D2, GPR33, MANBA, SIGLEC10, PTPN1, SULF2, CCDC122, ETV3, ATG7, TMIE, NEGR1, CD274, C1QA, RBM47, LYN, TRPV4, HPGDS, KRTAP5-9, CFAP45, C3AR1, CTNNA1, SERPINF1, FIGLA, IGF1, TLR4, TICAM2, CRYGA, CLEC5A, RNF150, RALB, PFKFB3, LHX2, CD180, ADGRE2, APOL3, NPFFR1, FCGR3A, AOAH, SLC12A7, ANK2, FADS1, SLAMF8, SLC38A6, RASSF2, C5AR2, HCAR2, PXDC1, TREM1, PRSS35, PRND, OTUD1, RAB42, CCR1, ZAR1L, PDE7B, STX11, CCL3L3, ATP1A4, BRCA2, ATP6V1B2, TMEM138, CIMIP2B, HCK, SPTLC3, S100B, OTULINL, NCKAP1L, PFKFB4, GPX3, ASCL2, DLX5, SDS, ABCB4, PRDM1, CYP2S1, P2RY13, TBC1D3B, CLIC2, KLF7, NCF4, CLEC6A, IRAK3, TCHH, KAT2A, VASH1, SH3BP1, CLNS1A, THRB, ABI3, PREX1, SFMBT2, C1QB, CD1A, FGD5, FCGRT, SORBS3, SLC43A3, RNF130, CTSB, CD53, LHFPL6, LY86, ST3GAL6, AP2S1, CXCL6, PRG2, DIO1, APBB1IP, KIF1B, ASB11, FKBP15, ZNF385A, IPCEF1, RGS10, HLA-DPA1, OR4N5, RHOG, VWA3B, PCDHGB7, TLR7, C19orf33, SLC12A5, PRPSAP1, IL1R1, PLEKHM2, SIRPB2, KRT37, CABLES1, GPR107, HK3, DNASE2B, PDGFC, MMRN1, SLC1A3, SSTR4, IKZF1, MNDA, LAMP5, AIM2, STAB1, LGMN, GAS2L1, CXCL16, OR2B11, TMEM37, LRTM2, ARL8B, DRGX, CTSL, KRT38, FUCA1, RAB39A, TKTL2, SLC38A7, CLN8, TNFSF13B, TANK, STAC3, GKN2, MED11, CLEC10A, GLUL, SLAMF9, CD300A, PDE4B, MRM2, APOC4, LRRC25, CCL2, PCDHGA11, PDE1B, PNRC1, SPOCK3, PLEK, HLA-DRB5, HTR7, LILRA6, TLR8, OR7C1, GPBAR1, CYB5D1, ZFHX3, TMEM150B, ADAMTSL4, LILRA2, FKBP6, SIGLEC1, TXLNB, FGD2, ARHGAP22, NAMPT, SCO2, CYB561A3, ALS2CL, SLC67A1, WDFY3, MPDU1, PTTG2, SLC31A2, SH3BP2, ITGA9, TIMD4, LUZP4, TAL1, CXCL3, GUCY1B1, UNC5C, NKAPL, ADAMDEC1, CD84, TNFRSF14, CD244, UBASH3B, DOCK4, RTF2, TENM4, TPPP3, HLA-DRB1, HSD17B14, NUF2, DUSP22, TBC1D30, ZNF267, LPCAT2, PTTG1IP, TMEM144, OR2AK2, LRTM1, TNF, SIRPA, PDCD1LG2, STK32C, FRMD4B, OR4Q3, LILRA1, SELENOP, NR1H2, SSBP4, GAPDHS, SLFN14, TUBB1, PLAUR, LIMD1, LILRB2, ACP5, SLC23A2, PIK3CD, NR4A1, FCER2, PCDHGA12, TBATA, CHMP1B, SH2B3, PLEKHO1, PHC2, CSF3R, IL1A, ITPRIPL2, CCL1, CCL17, ZNF503, DOK2, OR1E2, P2RX7, FAM78A, SNCA, TIMP1, TMEM26, ADPRH, SIGLEC7, AXL, ABCA1, A3GALT2, PTPRM, CD300C, TMCO6, TMEM88, TRPM2, ICAM1, FUT1, ANKRD66, CLDND1, GNB4, ALOX5AP, CXCL1, PTGS2, BECN2, ADIPOQ, GTSE1, SLC31A1, USP4, CLCN7, CD86, COLGALT1, NUP62, ALOX5, PILRA, GPR84, IGSF21, CMKLR1, GNL3, EEIG2, LRRC4, TIPE3, AKR1B1, NFAM1, SERPING1, IGFL3, IL6, P2RY6, DMXL2, TIFAB, GP1BA, DST, HLA-DOA, RPTN, DISC1, CD101, TPRG1, RACGAP1, PF4V1, CD80, S100A9, SPATC1, TM4SF5, C10orf95, IGLON5, KYNU, CD300LD, OR2AG2, F13A1, ZNF516, KCNE3, FTH1, CNR2, CCDC149, EIF4EBP3, ADAMTS4, SPRED1, ZNF804A, SLAMF7, TARM1, FPR2, CXCL2, EML1, IZUMO1, RGS2, CHST15, RTP2, ST18, CHRNA6, FNBP1, LRGUK, SLC6A12, ITGAM, GPR34, TMEM33, RAB7B, CHN2, CYTH4, TMEM52B, CCL19, HLA-DRA, AMY2A, CHI3L2, LILRB4, PCNX2, HLA-DQA1, TRIM43, C3orf22, CNRIP1, SERTM2, SH3PXD2B, PLXNB2, PDGFB, GPR137B, CLEC7A, ATP2C1, CUEDC2, PDE4D, OR4N2, CIMAP1B, HES4, IFI30, TREM2, TMPRSS13, NHLH1, KCTD12, TRIM55, CTSD, LATS2, FCAR, SPATA21, RGS1, APOC2, CD83, FAM110A, A2M, DNAH11, IL1B, ABR, IFNGR1, BCAT1, FOXRED2, ELF5, TYMP, MRC1, BNIPL, PRKACA, CYBB, TMEM121B, CD300E, TSPOAP1, P3H2, HINT3, LTA, SERPINA1, FZD2, CCDC13, MAFB, IFITM10, BID, TNFRSF9, BANP, FGF21, NEFH, FOLR2, ZFP36, THEMIS2, FPR3, HCAR3, SERPINB9, CD1C, PSAP, ELAVL4, SIGLEC8, ABHD16B, INPP5D, GUCY1A1, CD48, TIPE2, HPSE, MYH15, IL13RA1, FFAR4, LTC4S, GNAT2, CPNE8, PIK3R5, TMEM51, ASCL4, DNASE1L3, GARIN1B, CD163, CAPNS2, CHRNG, ADGRE1, FHAD1, TWF2, SCIMP, MAST2, ME1, UTF1, CPNE4, IGF2R, CPED1, ADGRG5, PPCDC, ARMC2, CLEC4A, LITAF, CCL18, SIGLECL1, HEXA, PLTP, ACKR5, DCANP1, ZNF263, SLC18A1, PGBD5, OLR1, C9, TM6SF1, NLRP1, ANXA1, CEACAM1, PTGER2, IKBKE, ZNF689, IFFO1, BNC2, TLR10, PLXND1, CISD2, GIMAP4, ADAM28, SCRT2, NCK1, SLCO3A1, NPIPB15, GGA2, TSPAN33, PIGX, EPHX3, NRP1, ASAP1, FMN1, CXCL8, PYGL, LACC1, TSGA10IP, KRT13, HLA-DQB1, ASTL, TMEM53, LAPTM5, DAGLA, SIGLEC14, CFB, PLCL2, PLXDC2, OR2L8, SH3BGRL, MYCL, CD4, GAPT, TNFSF9, SLC25A19, PPP1R3G, PRR5, HLX, RNASE6, GATM, HNMT, HES1, DAPK1, ASAH1, SLC46A2, CCL4L2, SIAH3, TYROBP, TAGAP, P2RY12, CXCL12, LGALS12, RHBDD2, CCRL2, IL10RA, CD93, ZNF469, BEST1, DZIP1L, BLVRA, SCN2B, GRAMD1B, NR1H3, CPB1, CCL4L1, S100Z, SRPRB, MMP9, CXCL10, CLPB, MAMDC2, BPI, ARMH1, AGAP3, FAM20A, UCN2, ART3, ISG15, RGS18, C1orf216, CALHM6, BCL2A1, SUCNR1, CASS4, MMP10, DDB1, SDC3, SEMA4C, HMGN5, OLFML2B, LDLRAD4, SEMA4A, SRC, CD276, DIO2, CST3, RAPGEF1, IL10, MMP19, PLSCR1, CTAGE9, LTB, SIGLEC5, NECAP2, MEFV, TNFAIP2, CFP, ATP6V0D2, SFMBT1, CD163L1, HGFAC, ACER3, SDR9C7, INSIG1, MFAP3L, DAB2IP, PHF20, MYO9B, OR10J1, NFKBID, MANBAL, DCSTAMP, RASGRP4, OR6V1, TGFBI, RPL4, SEMA6B, TGFB2, GSAP, ETV3L, ADGB, MBL2, TIMP2, DOCK2, IQSEC3, FTL, ZNF207, CELF6, MS4A14, ASGR2, SPI1, STK32B, TTYH2, ATP6V0C, NCOR2, IZUMO4, PLIN5, SLFN11, UST, CD74, RESP18, PLA2G4A, IGSF6, TAS2R40, TEX22, ADAR, IRF8, CARD9, CMTM6, ITGAX, COL23A1, PDILT, ENG, MYO1F, MOB3A, AGO1, CFAP100, NUDT1, SCN11A, RILPL2, VSIG4, NELFCD, HAUS8, OR2L13, GNA13, KDM2B, ZNF124, C17orf107, ARRB1, ADA2, GPR31, FAM180B, PLBD1, KCNK13, FGL1, DUSP2, SRXN1, SRA1, DOCK8, GPR132, SIGLEC12, NDUFA12, CCL13, CEBPD, MRAS, HACD4, CD207, EBI3, TRIM14, LILRA5, MTMR14, NAGK, PID1, TNFAIP3, VCAM1, USP32, DNAJC14, SIPA1, MITF, TFCP2L1, C5AR1, DSCAML1, LCP2, TMEM132E, PARVG, PNPLA3, SH3BP5, CCDC63, CIROZ, NID1, KCNJ10, ADAP2, MMP12, CCL8, SLC40A1, LILRB1, SMPDL3A, VENTX, CIITA, KCNC3, PLA1A, MS4A7, ARL4C, ADAT3, IFNB1, WLS, CHRNE, CPAMD8, SLC9A9, ACSM5, APOA2, CCL24, ADORA3, VIPR1, SGCG, VMO1, SLC15A3, MILR1, TNFSF11, ZNF366, CCDC170, SIGLEC9, ZNF185, FAM124B, PIK3AP1, PDE6H, ALPK3, MTA1, SLC7A8, AMDHD2, RNF135, SRGN, GRK3, IL2RA, CD302, MPEG1, MMP8, RNF175, APBB3, OR4K17, FCER1G, AMPD2, KCNIP1, IRF5, GAS7, STX4, F12, DNAI2, COLEC12, CREBL2, CCL3, OSBPL1A, RFLNB, CLEC4E, F9, TNFAIP8L2-SCNM1, PLA2G7, TPD52L2, VPS37C, MMP25, ICAM5, AURKC, FGL2, ZMYND15, YBX3, PAPSS2, OSM, NRP2, PIK3R6, TET2, CD40, FFAR3, HLA-DPB1, CACNA2D4, ZEB2, IL1R2, ANXA5, BBS5, PDCD1, COL8A2, TRMT5, PLAU, CD300LB, KRT36, FGF6, RPE, OVCA2, LILRA4, DYRK4, PPT1, TDRD10, FFAR2, SLC35F2, PRAM1, AARS2, IL6R, LY96, PECAM1, SDSL, ARL5C, HMOX1, SAT1, ARHGEF2, MGAT1, CD1E, CD33, CYP19A1, RFTN1, ACRBP, GAB2, NCF2, ANKRD50, MMP1, LILRB5, CSF1R, THBD, ZC3H3, BIN2, NUBPL, CASP1, ETV5, HIC1, IFNE, FCAMR, QKI, SESTD1, FCGR2A, GPR85, IL2RB, NLRP12, SIGLEC6, GNGT2
Column: 41588_2026_2755_MOESM6_ESM.xlsx-top1k_proteinCoding_gene-Topic15_Gene

Paper: PMC13649587 (part 5 of 16)
